Paper: PMC4213504
Gene lists read by software from the paper's tables and supplementary files (Rummagene). Names were converted to human gene symbols, whatever the organism studied; row order is not kept.

Column: 12864_2014_Article_6607.nxml--Gene_symbol
Caption: the Proteominer enriched serum samples using Progenesis LC-MS to align these runs, of which **2**  Protein listVTNKNG1THBS1PON1PLGF5F2AMBPAPOBPROS1CFHR1TTRPF4SERPINA1AHSGFN1HRGTFIGHG2ALBC1SIGHMC4AA2M
Genes (22): C1S, PROS1, CFHR1, PLG, KNG1, ALB, AMBP, F2, F5, TTR, PF4, VTN, AHSG, C4A, TF, HRG, THBS1, APOB, PON1, FN1, SERPINA1, A2M
